Paper: PMC8298436
Gene lists read by software from the paper's tables and supplementary files (Rummagene). Names were converted to human gene symbols, whatever the organism studied; row order is not kept.

Column: 41398_2021_1493_MOESM10_ESM.xlsx-ST4-Putative_Targets-Gene_Symbol
Caption: or neural Hi-C of SNPs in retinoid TF motifs or ChIP peaks (Supplemental Table **4**)  Supplemental Table 4
Genes (81): IST1, GALNT4, AP1G1, AKAP5, MRE11, SYNE2, HERC4, CYSTM1, CD14, DNAJC12, ID4, ZNF35, PCDHA3, PARK7, HPR, SIRT1, PCDHA2, POC1B, DCC, TAF1D, DHODH, PCDHA12, WDR55, CCDC68, KIAA1143, PIWIL4, LHPP, HACE1, PCDHA7, BBS7, ATXN1L, RARRES1, APBB3, HP, DENND2A, SRA1, TXNL4B, SLC35A4, SLC45A1, ZNF197, PHLPP2, NDUFB2, DHX38, PCDHA13, RERE, CHURC1, ZNF852, ZNF501, MTHFD1, ZRANB1, TRPC3, BLTP1, MRPS33, EEF1AKMT2, ADCK2, PALS1, CADPS2, NDUFA2, PCDHA8, MRM2, MAD1L1, ZNF821, POC1B-GALNT4, EIF4EBP3, PCDHA1, LIN28B, ZKSCAN7, ZNF660, ZNF445, MED17, PCDHA9, ZRANB2, TMCO6, IK, ANKHD1-EIF4EBP3, RAB27B, ZMAT2, ERRFI1, ANKRD49, ZNF502, PCDHA11
